Gene lists read by software from the paper's tables and supplementary files (Rummagene). Names were converted to human gene symbols, whatever the organism studied; row order is not kept.

Genes (17): IL12A, IL12B, IL15, IL16, IL17A, IL19, IL1B, IL21, IL24, IL25, IL27, IL32, IL33, IL36B, IL5, IL6, IL7
Column: ijms-21-06833.nxml--Secretome_EVs_Content
Caption: merging their membrane contents into cell recipient cell plasma membrane [20] (Figure 2 and **Table 1**)  Family subgroup of proteins released from the hOTSCs secretomeInterleukins (IL)IL1BIL5IL6IL7IL12AIL12BIL15IL16IL17AIL19IL21IL24IL25IL27IL32IL33IL36B

Genes (14): AMH, BMP1, BMP10, BMP15, BMP2, BMP3, BMP4, BMP5, BMP6, BMP7, BMP8A, BMP8B, GDF1, GDF2
Column: ijms-21-06833.nxml--Unnamed_1

Genes (11): WNT10A, WNT11, WNT16, WNT2B, WNT3, WNT4, WNT5A, WNT5B, WNT7A, WNT8A, WNT9A
Column: ijms-21-06833.nxml--Unnamed_2

Genes (17): FGF1, FGF11, FGF12, FGF14, FGF18, FGF20, FGF23, FGF4, FGF6, FGF7, FGF9, GDNF, NGF, PSPN, VEGFA, VEGFB, VEGFC
Column: ijms-21-06833.nxml--Unnamed_3

Paper: PMC7554818
